Paper: PMC6299087
Gene lists read by software from the paper's tables and supplementary files (Rummagene). Names were converted to human gene symbols, whatever the organism studied; row order is not kept.

Column: 41420_2018_Article_135.nxml--Gene
Caption: Similarly, the brefeldin A screen identified a single strong hit in ARF**4**  Ranking of genes in positive selection brefeldin A screen using MAGeCKARF4OGFRL1hsa-mir-4676hsa-mir-106aCCDC33EDN3ANKRD35NonTargetingACAP1
Genes (6): ACAP1 ANKRD35 ARF4 CCDC33 EDN3 OGFRL1
